Source: Rummagene, which extracts columns of genes from supplementary tables. Genes are given as human symbols even where the study used another organism, and not in the table's order.

Genes (6): C2, C3, C4A, C5, C6, C7
Column: main.nxml-Table_2-Compound

Paper: PMC12345333
